Paper: PMC11223343
Source: Rummagene, which extracts columns of genes from supplementary tables. Genes are given as human symbols even where the study used another organism, and not in the table's order.

Column: 12967_2024_5402_MOESM2_ESM.xlsx-N_P_Diff_up-ensembl_id; 12967_2024_5402_MOESM2_ESM.xlsx-N_P_Diff_up-gene_name
Genes (219): FANCC, XYLB, MRS2, TRIM25, JMJD7-PLA2G4B, TBC1D32, ZFP30, ZNF626, PZP, PABPC1L, ZFP82, PHF21B, ZNF442, EMILIN3, SUV39H2, NT5DC2, ZNF772, ZNF530, EPHB3, DYNLT2B, ZSCAN31, METTL17, TIGD5, MTERF1, ZSWIM3, ZNF850, ZNF2, PPAT, LEAP2, COA7, GJB6, SACK1F, ZNF587B, PRCD, CRYBB3, NOPCHAP1, RHBDL1, TMEM81, FIRRM, DUSP7, ZNF311, ZNF551, ZNF69, RNFT1, FREM2, GTF2IRD2, SMIM47, B3GALT5, CLTCL1, ZNF792, CLHC1, KLHL36, ZNF470, ZNF396, ANO1, PABIR3, ZNF773, FOXO3B, ZNF114, MAG, ZNF569, GSDMA, ZNF589, PHOSPHO2, SIRAL2, PDRG1, ZNF681, PDZK1, MAMDC4, ZNF526, GSTM5, ADAMTS13, ITGA2, ZNF799, DNASE1L2, PROB1, KAT14, PRKAA2, GALNT10, HOXA9, ZNF485, SLC26A6, OR51E1, ZSCAN23, ZNF718, SLC10A5, ZNF892, CYB561D1, C5orf63, SMG9, OR52H1, KCTD21, HOXA5, TYW5, ACVR2B, NKX6-1, ZNF583, CHAC1, TIGD4, KBTBD12, UNC119B, ELAC1, ZNF286A, HYAL3, ZNF793, TRIM45, APLNR, GEN1, ZBTB39, ACP6, ZNF736, VMAC, POLI, RTL10, WDCP, TRDMT1, VWDE, POFUT3, KBTBD6, WDR37, SRARP, RSKR, ARHGEF15, C1QTNF3, ATF7IP2, ZNF180, ALG10, MKKS, HOXB3, MAP3K9, ZNF682, REXO5, GXYLT1, NUDT13, FAM13B, BORA, ZNF443, QRICH2, CDKL4, HIBCH, GPR27, CDAN1, WDR5B, USP46, MRPL53, TMEM42, GMNC, FANCL, FLVCR1, SANBR, FLCN, DENND11, VWA3A, LHX6, PPCDC, ANKDD1B, MMS22L, KLHL3, GSTO2, SLC60A2, TCEANC, NBPF9, LHFPL7, PLCXD1, PLAG1, ZNF90, LOC122539214, C18orf32, FAM227A, N4BP3, ADAT2, TAS2R10, SDR42E1, IGDCC3, PGAP2, ZNF616, MTG1, ZNF77, POLR1B, CUBN, TRMT9B, KHDRBS3, ZNF844, GPR75, VILL, PDSS1, HOXA4, ZNF30, ZNF596, FASTKD1, CPZ, UBE3D, ZNF780A, PKDCC, MTBP, ZBED8, TFCP2L1, UCK2, GAS2, ZNF774, AMER2, JRK, B3GALT1, NUDT6, SLC30A4, ANKMY1, GPAM, ZFP37, CHML, TTC34, NBPF19, PIP5KL1, TRAIP, TBC1D13, PYROXD2, DNAH14, ASPNAT, KHDC1, SESN3

Column: 12967_2024_5402_MOESM2_ESM.xlsx-N_P_Diff_down-ensembl_id
Genes (1247): FCAR, IL33R, SUSD2, FKBP2, ADH1C, LDLR, GDF10, PFDN5, SORCS1, NFIL3, AXL, NFIX, ITGA8, EPB41L3, CROCC, SLC2A6, SLCO3A1, RPL37A, TPM1, H2AC16, MYH9, CDC37, PTMS, CYP2S1, CPEB4, SMCO4, PLXNC1, BEST1, SERPING1, TMIGD2, C12orf75, MAFK, BRD4, PNPLA2, LRRN2, ZFP36, SYF2, S100A6, NDUFB9, SAMSN1, STAB1, GRINA, S100A1, FAM20C, FRMD3, NDUFAF2, KLF2, ELOVL7, GZMA, CTSW, CXCL8, TPP1, METTL26, SLC6A12, EFHD2, GBP1, TBCA, MBD6, JOSD1, NR4A3, S100A12, MIDEAS, ZNF385A, FCGR3A, CCL21, GNG11, SAA2, GPKOW, RPL6, TIPARP, UBAP1, GABARAPL1, CTSK, PFDN4, FKBP5, SART1, MT1G, ARG2, H4C5, ITGA5, EHBP1L1, CHMP1B, ADRA2A, POU2AF3, IFITM2, RNF19B, BPIFB1, PXDC1, PPDPF, MZT2B, CTSZ, CHI3L1, DOC2B, MSR1, MVP, C1S, CHMP4B, CCDC68, MMP2, SVBP, ATP5MF, PLAC9, LYVE1, RIMKLB, FMOD, CSRP1, PPP1R12B, DNTTIP1, FOSL2, PTGER2, SP110, RGS1, SAMD4B, RNASE2, KGD4, ERF, ZNF331, STEAP4, CAPN13, RAB7A, NAMPT, IGFBP2, LITAF, RASL11A, BCL6, PTN, RASSF10, LOC102724428, NBDY, OLR1, RNF39, GCNT4, ITPRIP, MXRA7, TBC1D17, SH3BP5, RPS11, C1QTNF1, RBFOX3, CALCOCO1, ATP5ME, COLEC12, IRF2BPL, DENND3, PTGS1, MORN3, CSF2RA, KIR3DL2, GBP2, RNASE1, JMY, S100A11, ZC3H12A, SH3TC1, EDN1, MYL6, FHL3, RILPL2, SEPTIN1, GNLY, LYPD3, NPAS4, ZFP36L1, PAPLN, WIPF3, TNF, CSF3, LYN, NFKB1, JCHAIN, SDS, SGMS1, MUC16, WEE1, HSPB1, AKAP12, LCP1, RNF19A, IL7R, PNKD, TNFSF8, SMOX, PNRC1, EVI2B, NKG7, TLCD2, TWIST1, PTGS2, SLA, F2RL3, CASQ2, MYL9, CCL3L3, PAGE4, CCL4L2, IQGAP1, CSNK2B, GSK3A, TMC5, ISCU, JUND, ETS2, CHST7, RAB13, ANPEP, BICRA, GPR137B, AIF1, H2BC21, PRR14, IRF4, CXCL1, CIMAP1C, CLIP3, PLK3, AQP3, COX6B1, DCUN1D3, PLEKHS1, PPP1R15A, CD302, AATF, ABHD14A, CCN1, PIGR, POLR2J, UTP14A, EGR2, METRNL, CAVIN2, USP2, ADAMTS4, CPXM2, RTL8A, COX8A, HYI, EFNA1, CSF1R, MEDAG, PPP1R14C, HES1, IL34, CHCHD1, PBXIP1, NFKBID, CRB2, ACKR2, ACY3, INAVA, KLF4, RPS29, WFDC2, CAVIN1, ATP2B2, GRIPAP1, FABP4, SLC44A4, MEOX2, EMX2, LMOD1, LTF, ICAM1, LBP, ZNF358, CRISP3, SH2D2A, IFI27L2, FSIP1, IL2RA, SLPI, ABCA13, GADD45A, SNRNP70, SAFB2, MRFAP1L1, SLX9, PRDM8, VGLL3, RARRES1, UBE2L6, XDH, RUNX3, RAD23A, GREM1, HLA-DRB5, HAND2, TRIR, YBX3, STARD8, APOLD1, RPS16, GPNMB, NOP10, ACP5, ARRB2, TOX2, KCNK1, B3GNT2, NOAZFP, DDX27, MUC5B, PLEKHO1, SELENOM, PTGES, TOX, TOMM7, CHCHD3, NPIPB2, PIP5K1C, POLR1F, PMP22, LRRC55, SRGN, FGF18, BIK, CFAP276, MEF2D, NFKB2, GPRC5A, IL2RB, OSM, CYBB, RPL31, FAM89A, OSMR, AOX1, SLIT2, ANXA11, MIDN, KLF7, FDCSP, MMP19, ITGA3, APCDD1L, PRELP, FAM107A, SLC60A1, CCL24, CLCF1, LDOC1, PFKP, TMEM252, AEBP1, GPR3, NUAK2, ELF3, SRD5A3, UFC1, THBS1, AAMDC, CHODL, CD300E, ATN1, RUNX2, CLDN1, PLIN2, SLC25A23, SAFB, SERPINB7, TM4SF1, CTSD, KRT6A, HIVEP2, BHLHE40, C9orf78, RPS18, VCAM1, GLI3, CCL17, SLAMF8, LATS2, CLIP1, TRNP1, MYC, CHST11, CCDC9, OR52N1, H2BC14, MRPS2, ITPKB, TGFB1, HERC5, BTK, IK, RND1, ZNF575, LEO1, DLL1, TRIM47, ARL14, PTPRM, PRNP, RPS24, TLE5, PEA15, RPL12, CTDNEP1, RGS10, MYBPC2, NUDC, CYB5R3, COL4A2, RPL14, SLC6A14, FAAH2, TMEM140, TCF7L2, VWA5A, ARHGDIB, FILIP1L, FTL, CXCL5, SLAMF6, TMEM176A, RPS23, GK, FCGR2A, CDC42EP3, IFI27, MGP, VASN, NCOA7, ZMIZ1, FGF7, FILIP1, MAP1LC3A, BCL3, TNFAIP3, EGR3, DRAP1, SBDS, GPR34, DUSP5, B3GALT4, PFDN6, SIGLEC7, IL10, PPP1R14A, LY96, RAMP3, CREBBP, MAFF, FOSB, HABP2, MISP, NR1D1, NCK1, HAS2, HIVEP1, MS4A7, BIRC3, VSIG4, PLA2G4C, NPC2, POLR2I, RPL23, KIR2DL4, ZFP36L2, SH3KBP1, TRIB1, FOXP2, APOD, RIN3, GTF2F1, IER5, C11orf96, MAPK3, GPR171, RAC2, DUSP23, CD163, OPTN, TPM2, TNFAIP2, RPL37, SGK1, HBEGF, BDKRB1, SRP14, HLA-DPB1, SOD3, NACA, NINJ1, CFD, FOXN3, ATP5IF1, TMEM205, NFKBIA, GPR22, IL1R2, TFPI, GPR84, ECE1, FOXP4, UBXN1, SLC34A2, EMD, THBS2, CASP4, SPRY1, SFN, PHLDA2, C1QL1, TRPM2, ARL8A, OGFR, NKD2, IGF2BP2, LILRB4, GADD45B, NRXN2, OR52N5, STC1, PRDM1, EDF1, KDM6B, STX8, AHNAK2, ANP32B, C3AR1, WAS, ANGPT2, TMEM165, RAB5IF, PI3, PLP2, PLCL1, IFNAR2, TCF7L1, PLEKHA4, POU2AF1, GDF15, ST3GAL1, PDCD5, NCMAP, CLCA4, C16orf86, MUC5AC, CCN2, CTSL, MT1H, EGR1, ITM2C, TNIP1, USP43, S100A4, ZSWIM4, LENG1, RRAD, GAS1, SIX2, PDGFA, ADGRL2, BCL2A1, BATF, SIGLEC1, MT1M, AVPI1, B3GNT3, C1orf162, TAOK3, NR4A1, SLC11A1, FXYD5, PSMB10, VEGFA, MUC1, RELA, CD82, IL4R, RPS27A, MYADM, MMP24OS, KIR2DL1, NUDT10, TES, IRS2, LAMB3, ADAMTS1, CCDC88B, PPP1R10, DNAJB5, CCR4, SCX, DEPP1, APBB1IP, C5AR1, CSTB, FBXO32, MB21D2, TM6SF1, GPR183, FCRL2, YBX1, CLEC5A, PKIG, IL1RN, PPP1R15B, SYNM, APOBR, CCR1, KLF5, MS4A4A, IL6, SIK1, NDUFS6, COXFA4L3, IFI44L, TP53INP2, TNFRSF1A, MSN, LURAP1L, RPF1, CCN3, EVA1C, UBC, LAPTM5, NUPR1, SOCS3, RPL41, PGCKA1, ABCA6, RPL19, PRSS22, ZBTB16, MZB1, PDZK1IP1, MYO16, CD69, HPGDS, SAT1, PLSCR1, RPL38, IFITM1, B3GNT7, PLBD2, BCAN, MGAT4A, MSLN, REG1A, ALDH3B1, MARCO, RPS26, CXCL10, L1CAM, ARHGEF6, CPVL, JPH4, SLC5A5, SLCO4A1, CSRNP1, GPSM3, PTGER4, EPSTI1, ING1, ACTB, GALNT15, CD59, DDRGK1, CYTIP, RAMP1, CXCL6, REL, WBP2, SNRPG, IFITM3, CCL4, ST6GAL1, ARHGAP24, STX4, ALPP, RRAS, CITED2, GPX4, SELPLG, SGMS2, ZBTB21, UQCRB, S100A13, FOXC1, YPEL3, TMPRSS4, PTPRR, HLX, COX17, H1-0, MIF, SNCA, CCDC124, TP63, CD86, NDUFA1, HCFC1R1, VAMP5, MT2A, TCIM, HSPA1B, RENBP, APOL2, GNE, HLA-F, ARHGAP9, MRPS21, SQSTM1, ATP1B2, DEFB1, SEC11C, CD74, NSA2, STOM, MMP9, TFAP2C, NAPRT, TICAM1, SSB, PDE8B, HECA, NRP2, PROK1, CYBRD1, STK17B, SLC16A3, FAIM, LGALS3, SELP, C1QC, TAPBP, SPI1, WBP4, ZYX, BCL2L11, FURIN, MITF, CHRAC1, BTG2, ZEB2, PTGER3, ALOX5, SH3D19, RPL23A, MPC2, COX7A1, MAML2, BTG1, ALDH1L1, MED30, RNASE6, UBALD1, MCTP1, BAG3, EPAS1, SERPINA3, C2CD4A, LARP6, BCL9L, ADRA2C, RAMP2, SPX, HTR2B, GSG1L, HS3ST3B1, ANXA1, KLF9, CX3CL1, POLR2F, MEIS3, SPAG7, TIMP1, VAMP8, CD52, ERRFI1, RHOH, HCST, DNAJC1, CD38, IL2RG, C4BPA, CD83, SOWAHC, RSPO1, OMG, NKX3-1, DOCK11, PDZD4, BASP1, GZMB, GATA6, CTLA4, TSC22D4, TFE3, IL11, MMP3, C1R, SPTBN1, COL6A2, SIRPA, SCNN1G, LRRFIP1, KCNK13, RPL8, FUT2, HSPB8, RACK1, SERPINB8, OLFML2A, PIERCE2, CD177, MMP12, ARPC3, FOXQ1, SCARA3, CP, ZNF511, OVOL1, CDKN2B, TCEAL3, PDE4D, TRIM31, RPL27A, PTCHD1, CFTR, AKAP13, SLC37A2, MTLN, ARL2, MRPL20, RGN, PIGA, SCNN1B, EREG, DUSP8, PPP1R13L, THEMIS2, SOX9, EMP1, HP, SYTL3, CIRSR, DDIT4, TMSB10, EPHA4, IGFBP7, ZBTB7A, DUSP1, SPARCL1, CTSE, LMCD1, ATP8A2, IRF2BP2, CLIP2, INHBB, HCLS1, CCL8, MRPL24, SLC30A2, GPR65, SRF, ERO1A, PLVAP, OTULINL, SH3BGRL3, BARX2, DOK2, KCNG1, TMCC3, CALB2, PROCR, DBI, SLC28A3, ZHX2, NUCLEOLIN, HIRIP3, MTIF3, CTSB, COL4A1, IL4I1, PRF1, CDIPT, GYPC, RCAN1, RPL11, CD300A, IFI35, SPP1, SP2, ADGRF1, CEBPD, CRAT, EBI3, LSM7, FTH1, SLC16A10, JDP2, PPP1R14B, IFI16, FABP5, NKAP, AREG, MAMDC2, NDUFB1, DLGAP4, CLDN4, MS4A6A, RPS27, PIM3, CIZ1, IL1A, VMO1, UBALD2, POLR3GL, CIMAP1B, CREBRF, DNAJC4, NLGN4X, FRG1, SLC7A7, IRF7, PAF1, RBP1, TNFRSF18, ETS1, HIF1A, ARID5A, IGF2, ARID5B, RBP4, ADGRG3, NEXN, SERPINB3, ARRDC3, PHLDA1, CHI3L2, ADM, RASD1, NDUFB4, PDZRN3, PIANP, ANKRD33B, SLC19A2, RELL1, CD300C, NFKBIZ, PPL, CFH, RGS2, CDC26, SPATA2L, IRF1, SLA2, RSPO3, TNFSF12, NOL7, CXCL13, COXFA4L2, CBX4, RHOB, GFOD1, DNER, MRPL36, ZNF580, SLK, LILRB5, ALPG, S1PR1, FAM180A, SCG2, CREM, EMP3, COX4I2, SERPINB9, IRF5, NRBF2, SEC61G, PLD4, H2BC12, KLF6, ZC3H18, SLCO2B1, C19orf53, SF3A2, SBNO2, CCDC71L, PTMA, CNFN, LILRB2, NOP53, RPL30, ASPN, S100B, VDR, STAR, LIF, SF3B4, H3C12, CXCL17, ADIRF, GCNT3, SAA1, UBA52, RGS16, FAM50A, ENKD1, NNMT, UPP1, NFATC2, RHBDF2, GGACT, PRUNE2, FCGR1A, APOL1, ZACN, KRT34, UBL5, CRTC2, CYSTM1, GNA15, FAS, SLC2A3, TRIP10, MCL1, TCN1, DKK1, SMIM26, RGCC, VMP1, MASP1, HSPA1A, LRP10, PRAF2, MRPL33, CEMIP, MRPS18A, C6orf132, SPSB1, PWWP3B, MT1E, HLA-C, EMILIN2, IDO1, CCDC107, CLU, MROH6, PDK4, ODAD3, MTHFD2, ADGRE2, PDE4B, HTR2A, RPL27, RPL35A, GMFG, ELL2, RILP, CDC42EP1, VNN1, SNX9, LONRF3, SLC2A5, TYMP, CDK11B, ATP5F1E, CCDC92, CD55, ATF3, SPHK1, SIGLEC9, ST6GALNAC5, PDPN, C1QB, KIR2DL3, BRK1, RCSD1, CYP24A1, ACTN4, PFDN2, RDH10, TMEM176B, HLA-A, ADPRHL1, FCER1G, CARD11, TMEM45B, CSF1, LHFPL3, PRDX5, ATP5PF, SERPINE1, IER3, EFCC1, ACSL1, RFTN1, NDUFA3, RAB5C, SUMO2, PLEC, MAPRE3, CXCL2, SDE2, CXCL3, RBKS, PLD1, ISG20, VASP, GPRC5C, MYPOP, WTAP, GNAL, HSD17B14, TREM2, RPL35, ZNF593OS, RIN2, CCIN, ITPKC, NDUFS5, C3, BRI3, HAS1, TRMT112, VWA7, RPL36, SLC26A4, MRC1, MAF1, IL1RAP, CDKN1A, CCL2, BEX4, WIPF1, CHCHD5, TCEAL4, NFATC1, FPR3, SLC7A8, ARC, GIMAP8, HSPB6, RHOV, SVIL, MYLK, DDIT3, G0S2, PIM1, RAB9A, LGR5, TNFAIP6, CRYAB, CDH3, NR4A2, ATG10, LYNX1, HES4, CCL20, RPL36AL, ATP6V1G1, DYNLRB1, KRT7, CHSY3, DAB1, PPP1R3B, ENO3, JUN, TRPC4, IRAK3, APOE, THSD4, KLF15, CD9, FRS3, BGN, HLA-DOA, LMNA, BST1, SLC6A20, TFEB, TSC22D3, IL32, FAU, TACR1, RBMX2, COL6A3, ADGRG2, NDUFB10, GLUL, CAPN6, RARRES2, CLTB, CEBPB, S100A10, TRPM6, FERMT2, TPSB2, ITGB8, MAP3K8, RAI2, ZGPAT, PPP1CB, PHEX, CFDP1, CLEC4E, BMP2, SIGLEC12, CXCL16, PSTPIP2, ZFAND5, TNFRSF13C, ABCD1, TNFRSF10A, SPTSSA, FOSL1, KLF3, SNX32, INAFM1, FGFBP1, HAVCR2, GEM, STAT3, NDRG1, NLRP3, JSRP1, ACTC1, DUSP10, F3, ANXA2, RND3, ING2, PER1, THBD, LAIR1, KLK10, CISD3, LCN2, ALOX5AP, CD44, PER2, PRPF18, PTX3, ELOF1, MCUB, FAM167A, TAF10, NLGN2, BDKRB2, BTNL9, DDA1, RELB, CD14

Column: 12967_2024_5402_MOESM2_ESM.xlsx-N_P_Diff_down-gene_name
Genes (1260): RACK1, LRRC55, SRF, HLA-C, MMP3, CTSW, NFKB1, COL4A2, DNER, TNFSF8, SERPINE1, STARD8, POLR2J, VASN, RNASE2, PLK3, VWA7, UPP1, CHI3L2, APOD, FOXP2, PHLDA1, ATN1, RAMP3, BCL2L11, RELL1, GYPC, TRIB1, MTLN, GALNT15, PWWP3B, VAMP5, EFCC1, SDE2, RPL35A, PDZRN3, H2BC14, EHBP1L1, SAA1, LSM7, NR4A3, ZNF385A, SLC5A5, OVOL1, ABCA6, FUT2, PFKP, C19orf53, BPIFB1, NFKBID, IL32, JMY, RAB7A, BEST1, ANXA11, MEIS3, PHEX, PFDN4, TM6SF1, TLCD2, CDK11B, TMCC3, HLA-DRB5, RPF1, MROH6, SERPING1, TMEM176B, BRI3, ZACN, ATP5ME, ANXA2, SLC30A2, ELL2, SOWAHC, ENO3, EBI3, CLCA4, CD55, PTGS2, SLC44A4, RPL38, SPI1, S100B, NDUFB1, MMP12, RARRES1, TRPM2, CLIP2, CNFN, RPL23, UTP14A, OLFML2A, CASP4, FDCSP, RGS16, MTHFD2, GZMB, MRPS2, ZHX2, IRF2BP2, PEA15, POLR3GL, SLC11A1, CHI3L1, C1S, IER5, LYNX1, CCL4L2, COL4A1, MCTP1, SP110, CHMP4B, PLAC9, HSD17B14, AEBP1, WFDC2, FAM89A, CIMAP1B, TMEM45B, MORN3, IL1R2, PDPN, TNF, BAG3, PLSCR1, SLC2A6, LIF, CASQ2, FBXO32, NKD2, CCDC68, CHST11, TPM1, HSPA1B, RELA, KLF4, MYBPC2, VAMP8, CDC42EP3, WIPF3, OR52N5, SPTBN1, SGK1, CCL3L1, FCGR3A, LHFPL3, COX4I2, ANXA1, NUAK2, C1QTNF1, DOC2B, ARHGEF6, VMO1, BTG1, CX3CL1, CYBB, BRD4, RAD23A, DLGAP4, CCL20, PIM1, CCIN, NFIX, GIMAP8, SIGLEC9, EVA1C, FTL, IGF2, LILRB2, FHL3, SLC6A14, AIF1, PPP1R3B, SEPTIN1, CRISP3, GPSM3, GNLY, SAFB, APOLD1, RSPO1, TRPM6, TFPI, BIK, IFI44L, C1QL1, WAS, PRELP, ELOVL7, RASL11A, COX6B1, LILRB4, RPS24, CLU, MTIF3, OSMR, TACR1, SOCS3, PRR14, BCL9L, NBL1, PDCD5, GMFG, BRK1, IRF2BPL, SQSTM1, H1-0, LGR5, FOXC1, WIPF1, FKBP2, FGFBP1, NDUFA3, TES, PKIG, SH3D19, TRIP10, MAPRE3, WBP2, CSF1R, COX7A1, RRAS, UFC1, KLF6, PRAF2, RAB9A, CSF1, GSG1L, F2RL3, SLC2A5, NAMPT, MCL1, RCSD1, SNRNP70, SLC16A3, MYPOP, RAB5IF, MIF, CDKN1A, BATF, PTGS1, PRDM8, SDS, LRRFIP1, RDH10, ZNF575, KLF5, FOXQ1, CCN1, GRINA, PROK1, TFAP2C, ALDH1L1, IGFBP7, CRYAB, CPVL, KCNK13, DDIT4, HABP2, VSIG4, EFHD2, SLC34A2, FSIP1, IRF4, GPRC5C, KDM6B, HAND2, MGAT4A, FAM167A, TRIM31, MRC1, SH3BGRL3, ERRFI1, CYB5R3, BTNL9, PNKD, NUDC, INHBB, CCDC92, HCST, PROCR, GCNT3, RFTN1, IL2RG, PLD4, AAMDC, GEM, MASP1, MMP2, LAPTM5, CFH, HAVCR2, GNAL, MT1M, PLBD2, AQP3, DDRGK1, MRPS18A, GPR137B, IL2RA, SLC25A23, PLEKHO1, ARL14, ERF, GPX4, FERMT2, MT-ND3, ADPRHL1, B3GNT2, PER2, B3GNT7, HLA-A, CD302, BEX4, BCL2A1, CRTC2, TREM2, UBC, HAS2, CBX4, SYNM, SLCO4A1, INAFM1, PFDN5, ITM2C, MIDEAS, NINJ1, CISD3, FAM50A, TMPRSS4, THEMIS2, ZFP36L2, CITED2, CLIP3, NPAS4, NCOA7, GBP1, CAPN6, DLL1, SERPINA3, LAMB3, SRGN, CHRAC1, SAMSN1, ANKRD33B, CSRP1, KLF15, SLC19A2, PTGER4, MED30, AKAP12, KRT34, ZFP36, SAA2, BCL6, SCARA3, OTULINL, TFEB, IQGAP1, STX4, HS3ST3B1, CDC26, ABCD1, KIR3DL2, DUSP10, TOX, H2AC16, NEXN, MRPS21, HPGDS, LDOC1, RPL6, CTSB, C4BPA, LYVE1, TMEM205, SGMS2, IL2RB, SELENOM, SLC16A10, JUND, FCER1G, BST1, PRUNE2, ALDH3B1, RPL36, EMP1, SAFB2, SLC6A20, NRBF2, HLX, DYNLRB1, MRFAP1L1, ADGRG2, TCIM, APBB1IP, CD9, ZBTB7A, S100A13, MT2A, PIGR, FPR3, ZEB2, RPL19, IFI27, SERPINB9, IFI27L2, SH2D2A, TSC22D4, SPSB1, REG1A, RNF19B, ZNF358, MUC1, GTF2F1, GATA6, MAPK3, CLEC5A, RILPL2, PLP2, CTSE, FOSB, S1PR1, EMX2, C2CD4A, IL1A, CXCL2, STK17B, FABP5, NRXN2, NR4A2, ANGPT2, RAC2, PLCL1, TNFAIP2, DCUN1D3, HTR2A, SPRY1, PXDC1, IRF5, SIGLEC1, PTGER2, BICRA, DUSP5, NCMAP, IL1RAP, PNPLA2, ZNF580, SCNN1B, UBE2L6, CYP24A1, ELF3, PPP1CB, NDUFAF2, MARCO, RSPO3, DEPP1, RPL14, SPATA2L, GABARAPL1, HSPB6, RPS23, PDGFA, CPEB4, TNIP1, FAM180A, LURAP1L, GSK3A, HERC5, PIGA, NRP2, MT-CO2, CD300C, CSTB, GDF15, IRF7, SLA, RBKS, SLC28A3, DOK2, SUSD2, POU2AF1, VASP, SLC37A2, GPR3, RHOV, METTL26, HYI, CEBPB, TNFSF12, ITPRIP, G0S2, PDK4, PMP22, CYP2S1, GLI3, CAVIN1, TRMT112, ACKR2, SLC6A12, DNTTIP1, F3, SH3TC1, SLCO3A1, SEC11C, KIR2DL1, PTPRM, MS4A7, BARX2, COX8A, ST6GALNAC5, KRT7, TSC22D3, CFD, CXCL16, NUCLEOLIN, L1CAM, MAF1, CDIPT, GBP2, RPL35, NFKBIZ, ARG2, FXYD5, LATS2, HAS1, PIM3, RARRES2, SAMD4B, MPC2, ACTN4, PRF1, IDO1, ACTB, CP, RBMX2, PLVAP, DUSP8, SCX, SLA2, PRPF18, RHOH, BHLHE40, TIPARP, HTR2B, CHSY3, MYL9, CTSD, JCHAIN, THSD4, MYADM, RBFOX3, CTLA4, NUDT10, C1R, PTCHD1, RPS29, CEBPD, CRAT, IFNAR2, CD82, ASPN, C6orf132, PLEKHS1, SMCO4, RUNX3, STX8, TRIR, ETS1, SBDS, SMIM26, THBS1, PDE4D, ICAM1, MEDAG, PPP1R12B, XDH, FRS3, TCEAL3, HP, PFDN2, FABP4, LCP1, DNAJC4, LGALS3, CSF3, IRAK3, MT-ND2, SMOX, S100A11, POLR2F, RPL27A, PLEC, TNFRSF13C, DNAJB5, ATP5F1E, CTSZ, RPS11, RCAN1, IFITM2, SRD5A3, EPAS1, CHCHD3, CEMIP, ZYX, C3AR1, MYO16, ITPKB, C16orf86, MUC16, PRDM1, ELOF1, PTGER3, CCDC9, TBC1D17, CD177, ALPP, CD86, GPKOW, FAM107A, ATP5PF, CCL21, RIMKLB, MUC5B, ARL8A, ST3GAL1, DBI, TPP1, MT1E, CD300A, TMC5, TIMP1, SPARCL1, RPL27, TCF7L2, ITGA5, TM4SF1, CCDC71L, USP43, FAS, LCN2, ADGRG3, CCR4, CHST7, JSRP1, NAPRT, SART1, CLCF1, ISG20, FRMD3, PTX3, YBX3, NOL7, CDC37, MGP, ADAMTS4, HES1, JDP2, PLD1, ATP2B2, RELB, HIF1A, GADD45B, WTAP, SOD2, H2BC21, ZNF331, PRSS22, IFI16, CHMP1B, C1orf162, STAB1, MEF2D, FGF7, UBL5, CD52, SP2, DKK1, MAP1LC3A, RGS2, CCL4, PTGES, ATG10, GPR183, AATF, TRPC4, AKAP13, SCG2, EPSTI1, PIERCE2, MT-ND4, H4C5, ACSL1, PSMB10, ADIRF, DEFB1, COL6A3, IL1RN, POLR1F, CROCC, ANPEP, MISP, SYF2, STOM, MRPL20, IK, SNX9, JOSD1, TBCA, PPP1R10, BCL3, PFDN6, MS4A4A, ARC, ITGA3, CFTR, ITPKC, RASD1, UBA52, KGD4, SSB, RILP, RAMP2, LRRN2, NSA2, HECA, ADM, PPP1R14B, VGLL3, SLC7A8, MT-ATP6, GGACT, TWIST1, HLA-DPB1, LEO1, RPS26, LDLR, NDUFS5, UBALD2, CYTIP, MITF, SYTL3, IL7R, NR1D1, ADGRE2, PPDPF, CD44, NPC2, SNRPG, ATP1B2, PAGE4, PDZK1IP1, CFDP1, PRNP, APOE, CREBRF, ACP5, NCK1, RNF39, MSR1, SRP14, DRAP1, TAOK3, USP2, NFATC1, RPL37, SNCA, S100A1, CALCOCO1, NBDY, MXRA7, NOP53, OSM, MSLN, UQCRB, TMSB10, WEE1, FKBP5, PDE4B, CSNK2B, IER3, SIX2, ZGPAT, SLIT2, CCN3, KLF2, RPL31, CCDC88B, CFAP276, OLR1, C11orf96, JPH4, PTMS, THBS2, IL4I1, ADGRF1, RASSF10, ANP32B, MAFF, RPL11, RND3, RENBP, SVBP, S100A12, H2BC12, NDUFA1, KLK10, CXCL8, ARL2, THBD, PIANP, TNFAIP6, CD14, APOL2, KRT6A, ABHD14A, NKX3-1, EMP3, SIRPA, PLEKHA4, CXCL10, NDUFB4, ABCA13, RNF19A, VMP1, CXCL17, CCL17, SFN, PI3, GPR171, RRAD, EFNA1, SELPLG, C12orf75, CDH3, SELP, PLIN2, ADRA2C, TAPBP, ATP6V1G1, CIRSR, LYPD3, MT-CO3, MMP19, GLUL, GPR34, B3GALT4, TLE5, RPL36AL, CDC42EP1, SAT1, IGF2BP2, MMP24OS, TCN1, FCAR, HCFC1R1, SLX9, COL6A2, CTSK, GK, ARRDC3, COXFA4L3, CD74, MRPL33, GREM1, CIZ1, LITAF, FCGR2A, ZMIZ1, RPS27A, SPHK1, PGCKA1, RGN, RPL23A, C3, ZC3H18, LONRF3, GPR22, ADGRL2, CPXM2, LMNA, CALB2, VEGFA, RBP4, LRP10, SORCS1, MYL6, ZC3H12A, CSF2RA, SERPINB3, TP63, ZFAND5, IRF1, KIR2DL3, SLC2A3, ARHGAP24, MUC5AC, IFI35, HSPB1, MT-ND4L, SCNM1, DUSP23, RGS1, CLDN4, CIMAP1C, LMOD1, SBNO2, SNX32, RUNX2, PSTPIP2, FMOD, JUN, PAF1, OMG, GDF10, ETS2, CCR1, TNFRSF18, GPRC5A, NFKB2, ATP8A2, TMIGD2, GPR84, FILIP1, PPP1R15A, EMD, C1QB, MZT2B, GCNT4, LAIR1, APOL1, EDN1, TP53INP2, NFKBIA, S100A6, CAPN13, RNASE6, DENND3, MAP3K8, AOX1, RNASE1, SLC26A4, NDRG1, IL6, NACA, SOD3, CD300E, ADAMTS1, ARPC3, CCL2, FOXN3, CAVIN2, RTL8A, ZSWIM4, NNMT, NLGN2, RGCC, MAMDC2, GNE, NOP10, ZFP36L1, SPX, FOSL2, TNFAIP3, IL34, VWA5A, CD59, LENG1, ZNF511, PDE8B, SLC7A7, FAU, STAR, CRB2, MZB1, C1QC, ACTC1, CXCL3, EPB41L3, HCLS1, PTN, CXCL6, CTSL, POU2AF3, HLA-DOA, POLR2I, PIP5K1C, SLC60A1, TMEM140, OR52N1, SGMS1, UBALD1, FGF18, EGR2, HES4, NDUFS6, SERPINB8, YBX1, CXCL13, TICAM1, KLF3, CDKN2B, LTF, PLXNC1, GAS1, IL11, CSRNP1, SLK, APCDD1L, GNA15, SLAMF6, RAI2, TAF10, CLTB, SUMO2, LBP, TPM2, ZBTB16, NKG7, TMEM252, SCNN1G, FILIP1L, AREG, ADH1C, DNAJC1, LILRB5, CCDC124, MYH9, IL33R, CXCL5, GFOD1, KCNG1, ING1, CCDC107, LYN, MS4A6A, FCRL2, CTDNEP1, FTH1, PER1, INAVA, MVP, ERO1A, VDR, CD69, NDUFB9, CARD11, RHBDF2, S100A10, CCN2, SOX9, MMP9, SERPINB7, MEOX2, BMP2, CXCL1, NLRP3, STEAP4, AHNAK2, DAB1, GNG11, RHOB, KIR2DL4, CLDN1, C5AR1, NFATC2, REL, VNN1, EVI2B, PAPLN, BIRC3, MB21D2, BGN, IGFBP2, GRIPAP1, HIRIP3, BTG2, TRNP1, H3C12, SF3B4, CLEC4E, PDZD4, SPTSSA, ALPG, C9orf78, CCL24, ISCU, VCAM1, ARHGDIB, PTPRR, ATP5IF1, NFIL3, HLA-F, TPSB2, TMEM176A, CHODL, OGFR, IFITM3, MYLK, PLA2G4C, RPS18, HIVEP1, KLF9, RPL30, CYSTM1, CHCHD1, NUPR1, ZNF593OS, MYC, PPP1R14C, EGR1, WBP4, S100A4, NOAZFP, TCEAL4, YPEL3, CREM, PPP1R14A, NR4A1, GPR65, TNFRSF10A, RPL8, RPL41, RGS10, COXFA4L2, MSN, DDIT3, SH3KBP1, NDUFB10, CLIP1, METRNL, FOSL1, ARHGAP9, SIK1, MIDN, UBXN1, MT1G, EGR3, EMILIN2, ODAD3, PHLDA2, BDKRB1, FRG1, LARP6, SIGLEC7, MRPL36, PBXIP1, SPAG7, CD38, RIN3, ITGB8, HIVEP2, FURIN, SF3A2, IRS2, ITGA8, MT1H, RPL37A, PPP1R13L, BCAN, IL4R, TYMP, TRIM47, TFE3, EDF1, PPL, SPP1, UBAP1, CCL8, IFITM1, RPL12, NLGN4X, AVPI1, RPS27, SLAMF8, MT-CO1, COLEC12, MAML2, NPIPB2, FAM20C, MAFK, MT-ND1, KCNK1, RAB13, ALOX5AP, LMCD1, SH3BP5, ADRA2A, TCF7L1, NKAP, GZMA, MRPL24, RND1, TMEM165, ECE1, ZBTB21, HBEGF, ATP5MF, ST6GAL1, TOMM7, TNFRSF1A, COX17, ARID5B, BASP1, STAT3, FCGR1A, IL10, GPNMB, KLF7, RBP1, PRDX5, HSPB8, AXL, SEC61G, TGFB1, CREBBP, SIGLEC12, CHCHD5, DDX27, ENKD1, CD83, ACY3, RPS16, PPP1R15B, FAAH2, SLPI, CD163, BTK, STC1, ING2, RIN2, SLCO2B1, PNRC1, BDKRB2, SVIL, MCUB, ARID5A, APOBR, EPHA4, FAIM, MT-ND5, ARRB2, EREG, PTMA, DUSP1, MT-CYB, RAB5C, GADD45A, ATF3, OPTN, ALOX5, MBD6, RAMP1, LY96, CYBRD1, TOX2, B3GNT3, FOXP4, DDA1, DOCK11, HSPA1A
